Paper: PMC12128984
Gene lists read by software from the paper's tables and supplementary files (Rummagene). Names were converted to human gene symbols, whatever the organism studied; row order is not kept.

Column: jciinsight-10-185618-s115.pdf-1-Unnamed_0
Genes (17): KIF20A GPER1 VLDLR TMEM171 ASPM PPME1 CTH DLGAP5 CMKLR2 STC2 CENPF PLEKHA2 ANKRD33B DDIT4 CLTCL1 DYSF TRIB3

Column: jciinsight-10-185618-s115.pdf-1-Gene
Genes (20): ICAM1 IFI6 CLDN11 CCL2 OAS3 EGR2 IFIT1 MX1 HBEGF OAS2 EGR1 IFI44L OAS1 PDGFD HERC6 CXCL8 ALDH1A3 PTGS2 GPR68 CXCL6

Column: jciinsight-10-185618-s115.pdf-3-gene
Genes (37): ADK TNN TNFRSF6B EDIL3 CD82 CH25H FXYD6 CCL19 CSF3 TES MMP1 SMAP2 IRF8 CXCL12 EDNRA ASPN TNFSF13B ARHGAP6 ZDBF2 CXCR4 RBM19 TLCD5 COL11A1 VEGFA EGR1 MGST1 TANC1 EDNRB ADH1B GPM6B IFRD2 SOCS3 LDB2 IL33 F2R OGN CCL2

Column: jciinsight-10-185618-s115.pdf-4-gene
Genes (30): CRIP1 KDELR3 TPPP3 OLFML2A TAGLN KIAA1217 FGFBP2 C1QTNF3 APOD PPIC IGFBP2 MTSS1 LTBP2 SFRP1 UACA CLDN1 MSI2 CD248 SFRP4 DIO2 QPCT GAS1 HPGD CLEC3B EBF2 NR2F2 CHN1 TM4SF1 HRH1 SLC12A2
